Paper: PMC3163234
Gene lists read by software from the paper's tables and supplementary files (Rummagene). Names were converted to human gene symbols, whatever the organism studied; row order is not kept.

Column: v1.xml-Table_2-Gene
Genes (14): ATF3, CEBPB, CHAC1, CXCL8, E2F1, HMOX1, IL6, LDLR, SLC2A3, SLC7A11, TRIB3, TXN, VCAM1, VEGFA
